Paper: PMC12866142
Gene lists read by software from the paper's tables and supplementary files (Rummagene). Names were converted to human gene symbols, whatever the organism studied; row order is not kept.

Column: mmc1.pdf-1-BIOS-eQTLs; mmc3.pdf-16-BIOS-eQTLs
Genes (5): CDCA7L CHP1 CYBRD1 EIF2B2 PPP4R3B
